Paper: PMC13641143
Gene lists read by software from the paper's tables and supplementary files (Rummagene). Names were converted to human gene symbols, whatever the organism studied; row order is not kept.

Column: v1.xml-Table_2-Gene
Genes (7): MEN1, ATRX, TP53, KRAS, DAXX, BRAF, CDKN2A
